Paper: PMC6103906
Source: Rummagene, which extracts columns of genes from supplementary tables. Genes are given as human symbols even where the study used another organism, and not in the table's order.

Column: v1.xml-Table_1-Gene
Genes (7): BRCA1, CHEK2, HFE, MUTYH, PALB2, RYR1, SPG7
